Paper: PMC8922914
Source: Rummagene, which extracts columns of genes from supplementary tables. Genes are given as human symbols even where the study used another organism, and not in the table's order.

Column: 12864_2022_Article_8431.nxml--Gene_ID
Caption: KEGG enrichment analysis revealed that HIF-**1**  Non-tissue-specific hub genes identified from DEGsTOE1ZN710CCL4LEPDDIT4SFXN5SMOC1TM181HPTNFKBIAGADD45PTGS2TNFAIP3CEBPBTLR5Unknown
Genes (13): CCL4 CEBPB DDIT4 GADD45A LEP MRS2 NFKBIA PTGS2 SFXN5 SMOC1 TLR5 TNFAIP3 TOE1
